Gene lists read by software from the paper's tables and supplementary files (Rummagene). Names were converted to human gene symbols, whatever the organism studied; row order is not kept.

Genes (5): CLIC1 GPANK1 BAG6 C6orf47 PRB3
Column: FSN3-8-4534.nxml--Accession; FSN3-8-4534.nxml--Sample
Caption: morphological data of six garlic samples used in this experiment are shown in Table **3**  Morphological appearances of garlic samplesG1G2G3G4G5G6

Paper: PMC7455981
